Paper: PMC13470357
Gene lists read by software from the paper's tables and supplementary files (Rummagene). Names were converted to human gene symbols, whatever the organism studied; row order is not kept.

Column: 42003_2026_10216_MOESM3_ESM.xlsx-Sup_Fig_5b-Gene_expression_data_based_on_delta-delta_CT_values_Normalized_against_GUSB_housekeeping_gene_and_DIV70_samples
Genes (6): ARR3, CRX, NR2E3, PRPH2, RCVRN, RHO
